Source: Rummagene, which extracts columns of genes from supplementary tables. Genes are given as human symbols even where the study used another organism, and not in the table's order.

Genes (15): ARF1 ARF3 CFL1 DMBT1 ENO1 ENO3 HP HPX IDH1 LDHA LRG1 MDH1 PLG S100A12 VIM
Column: fvets-07-00277.nxml--Gene_symbol
Caption: peptides, missing data, outliers, and <5% FDR, 707 proteins remained to be analyzed (Supplementary **Table 1**)  In saliva, there were 16 proteins identified with significantly different abundance between bitches with pyometra and healthy controlsDMBT1PLGHPXARF1ARF17ARF3LDHAMDH1CFL1IDH1LRG1ENO3ENO1HPVIMS100A12

Paper: PMC7300179
